Paper: PMC10566187 (part 2 of 2)
Source: Rummagene, which extracts columns of genes from supplementary tables. Genes are given as human symbols even where the study used another organism, and not in the table's order.

Column: 12935_2023_3077_MOESM2_ESM.xls-Sheet1-Unnamed_3
Caption: The differential genes of each data set were shown in Additional file **2**  Additional file 2: Table S1. Up-regulated gene sets of TCGA, GSE70880 and GSE99416
Genes (301): ADAMTS12, ADCY3, ADGRE2, AGMAT, AJUBA, ALDH1A2, ALKAL1, ANLN, ANXA13, APOE, AQP9, AREG, ARHGAP11A, ARHGAP11B, ARPC1B, ART3, ASPM, ATP11A, AURKA, BAIAP2L2, BAMBI, BHLHE41, BRIP1, BUB1, C1orf216, C2orf81, C4BPA, C6orf15, CALHM6, CCL18, CCNA2, CCNB1, CCNE1, CCNF, CCR4, CCRL2, CD55, CD80, CDC25A, CDC45, CDCA2, CDCA4, CDH17, CDK1, CDKN2A, CDKN3, CEACAM1, CEACAM3, CEACAM5, CEACAM6, CEACAM7, CEACAM8, CENPE, CENPH, CENPI, CENPL, CENPM, CENPO, CENPU, CENPW, CEP55, CFTR, CHEK1, CHI3L1, CKAP2, CKAP2L, CKS2, CLDN1, CLDN3, CLDN4, CLDN7, CLEC7A, CLRN3, CLSPN, COL12A1, CRACD, CRISP2, CST1, CST2, CT83, CTHRC1, CXCL1, CXCL10, CXCL11, CXCL6, CXCL8, CXCL9, DEPDC1, DEPDC1B, DGKH, DNAJC16, DSCC1, ECM1, EDN3, ENO1, EPHX4, ERCC6L, ESM1, ETV4, EXO1, F2R, F5, FANCB, FBXO5, FCGR2B, FCGR2C, FJX1, FNDC1, FOXD2, FUOM, GAL3ST2, GGH, GINS1, GINS4, GJB2, GJB3, GJB4, GJB5, GPNMB, GRB14, H2AC13, H2BC18, H2BC21, H3C10, H3C12, H3C7, H3C8, H4C13, H4C14, H4C15, H4C6, HASPIN, HHEX, HJURP, HMMR, HOXA13, HOXB2, HOXB6, HOXC10, HOXC11, HOXC8, HOXD1, HOXD11, HPSE, IGSF6, ITGAE, ITGAX, KCNQ3, KIF14, KIF18A, KIF20A, KIF23, KIF2C, KIF4A, KIF7, KLK1, KLK6, KLK7, KNL1, KRT23, KRT6C, KRT80, LAMC2, LAMP3, LIPG, LPCAT1, MAD2L1, MAGEA12, MAGEA2, MAGEA2B, MAGEA3, MAGEA6, MALL, MARVELD3, MCM3, MCM4, MCM6, MDK, MELK, METTL9, MGAM2, MISP, MKI67, MMP1, MMP10, MMP12, MMP3, MMP7, MND1, MSLN, MTHFD1L, MUC12, MUC13, MUC3A, MYB, NCAPG2, NDC80, NEB, NEK2, NMU, NPC1L1, NR5A2, NT5DC2, NT5DC4, OLR1, ONECUT2, OR2B6, OVOL1, PARPBP, PBK, PCLAF, PCNA, PDE4B, PI3, PIF1, PIK3AP1, PIWIL1, PKDCC, PLA2G7, PLAUR, PLEKHS1, PLK1, PMAIP1, PMCH, POTEB, POTEB2, POTEB3, POTEC, POTED, PRC1, PRSS33, PSG8, PTTG1, QPCT, RAD51AP1, RAD54L, RARRES1, REG4, RGS1, RNFT2, RPL39L, RUMY1, RUMY2, RUMY3, RUMY4, S100A10, S100A9, SACK1D, SAPCD2, SEMG1, SERPINA3, SERPINB10, SERPINB2, SERPINB4, SERPINB5, SGO1, SGO2, SHCBP1, SIL1, SLC27A2, SLC2A1, SLC39A8, SLC43A2, SLC43A3, SLC5A12, SLC7A7, SPP1, STIL, STK31, STMN1, STRIP2, SUCNR1, SULF1, SYN1, TESMIN, TFF3, TGFBI, THBS2, TICRR, TIMP1, TIPE3, TLR8, TM4SF19, TMEM150B, TMEM158, TMPRSS5, TNFAIP6, TNFRSF12A, TOP2A, TPX2, TREM1, TREM2, TRIM29, TRIP13, TTK, UBE2C, UBE2T, UBXN10, UPP1, URB2, VIL1

Column: 12935_2023_3077_MOESM2_ESM.xls-Sheet1-Unnamed_6
Caption: The differential genes of each data set were shown in Additional file **2**  Additional file 2: Table S1. Up-regulated gene sets of TCGA, GSE70880 and GSE99416
Genes (1285): A1CF, AADAC, ABCB11, ABCC2, ABCD3, ABCG1, ABHD11, ABHD12B, ABHD13, ABHD2, ABHD3, ABLIM2, ABO, ACAP2, ACER1, ACP3, ACTN4, ACYP1, ADAD1, ADAM10, ADAM9, ADGRA2, ADGRA3, ADGRD2, ADGRF1, ADGRG7, ADH6, ADORA1, ADORA2B, AEBP1, AFAP1, AGPAT1, AGPAT5, AGPS, AGR2, AGR3, AGXT2, AIMP2, AK5, AKAP14, AKNAD1, AKR1B15, AKR1C1, AKR1C2, AKR1C3, AKR1C4, AKR1D1, ALAS2, ALDH3A1, ALDH3B1, ALDOA, ALKBH2, ALOX12, AMMECR1, ANAPC7, ANGPTL4, ANKRD13C, ANKRD18B, ANKRD40CL, ANP32D, ANXA2, ANXA3, AOC3, AP1M2, AP1S3, AP3M2, APBA1, APOC3, APOOL, AQP10, AQP9, ARF6, ARHGAP1, ARHGAP11A, ARHGAP11B, ARHGAP32, ARHGAP33, ARHGAP45, ARHGAP5, ARL10, ARL14, ARL5B, ARL6IP1, ARL8A, ARSH, ASAH2B, ASB13, ASB4, ASCC3, ASTL, ATF3, ATL2, ATP1A1, ATP6V1C2, AUNIP, AURKA, AURKB, B3GNT5, B4GALNT2, BAAT, BAIAP2L1, BAMBI, BANF1, BCAP29, BCAP31, BCAT2, BCL2L15, BCLAF3, BEST4, BHLHE40, BLZF1, BMP10, BMP2, BMP3, BPY2, BPY2B, BPY2C, BRCA1, BRI3BP, BRMS1, BTNL3, BTNL8, BUB1B, BUB1B-PAK6, BUD23, C10orf88, C10orf95, C11orf24, C11orf86, C11orf91, C14orf39, C19orf33, C19orf44, C1GALT1, C1QBP, C1QTNF1, C3orf52, C4BPB, C4orf33, C8B, C8orf76, C9orf153, C9orf72, CA13, CACNA1B, CALCOCO1, CALML4, CAMK2N1, CANX, CAPN14, CAPN8, CAST, CBX3, CBY3, CCDC112, CCDC125, CCDC154, CCDC198, CCDC28B, CCDC73, CCL15, CCL28, CCN4, CCN6, CCNB1, CCNE1, CCNE2, CCNI2, CCR10, CCR2, CCT5, CD1E, CD2AP, CD46, CD55, CD9, CDA, CDC45, CDC6, CDCA3, CDCP1, CDH16, CDH17, CDK1, CDK7, CDKN2A, CDKN2B, CDS1, CDX1, CEACAM1, CEACAM3, CEACAM5, CEACAM6, CENPA, CENPI, CENPN, CENPQ, CENPU, CENPW, CENPX, CEP20, CEP95, CERCAM, CES2, CFAP144, CFAP251, CFB, CFD, CFDP1, CFTR, CGA, CHAC1, CHAF1B, CHL1, CHRNA5, CIB1, CIMAP2, CITED1, CKAP2, CKAP2L, CKAP5, CKS2, CLASP2, CLBA1, CLCN3, CLCN4, CLDN1, CLDN10, CLDN14, CLDN16, CLDN24, CLDN4, CLDN7, CLINT1, CLRN3, CLTB, CMTM2, CNEP1R1, CNFN, CNGB3, CNIH4, CNNM3, CNPPD1, CNR2, CNTNAP1, COASY, COG6, COL15A1, COL16A1, COL9A1, COPS6, CORO2B, COX19, COXFA4L3, CPA4, CPNE3, CPS1, CRACD, CRKL, CRLS1, CRYBB2, CRYBB3, CRYBG1, CSAG2, CSAG3, CSE1L, CSF2, CSF3, CSNK1A1, CSNK1A1L, CSNK1D, CSNK1G3, CST1, CSTB, CSTF2, CSTF3, CTAGE15, CTAGE6, CTAGE9, CXCL1, CXCL2, CXCL3, CXCL8, CXCR3, CXCR5, CXorf38, CYB5B, CYCS, CYP2C18, CYP2C19, CYP2C9, CYP2J2, CYP3A4, CYP3A43, CYP3A5, CYP4F12, CYP51A1, CYP7B1, DACH2, DACT2, DAZAP1, DCAF11, DCAF17, DCST1, DCTN5, DDIAS, DDR1, DDX31, DDX41, DDX52, DDX6, DEPDC1B, DHRS11, DHRS9, DICER1, DISC1, DMTN, DNAAF11, DNAAF5, DNAH17, DNAJB6, DNAJC15, DNAJC25, DNAJC5, DOK4, DOT1L, DPP4, DPY19L1, DSC2, DTL, DTNB, DUSP1, DYSF, E2F4, E2F8, E4F1, EDNRA, EEA1, EEF1E1, EFNA1, EFNB3, EHF, EIF2AK2, EIF2B4, EIF2S3, EIF3C, EIF3CL, EIF3M, ELAVL4, ELK4, ELOC, ELOVL7, EME1, ENO1, ENPP3, ENPP7, ENTPD3, EPHX1, ERAP1, ERBIN, ERH, ERI3, ERO1A, ERRFI1, ESCO2, ESRP1, ETNK1, ETS2, EVI5L, EVX1, EXOSC4, EZH2, EZR, F2RL1, FAAH2, FABP1, FABP2, FABP7, FAM114A1, FAM131A, FAM135A, FAM13A, FAM156A, FAM156B, FAM199X, FAM20C, FAM222A, FANCB, FAT1, FBRS, FBXL18, FBXL6, FBXW10B, FCHO2, FCN1, FEM1C, FERMT1, FGD6, FGFBP1, FHAD1, FHIP2A, FHIT, FILIP1, FKBP6, FLNB, FLVCR1, FOCAD, FOS, FOXB2, FOXD2, FOXH1, FOXK2, FOXN1, FRG2, FRG2B, FRK, FRMD5, FRS3, FSTL4, FXYD3, GABARAPL1, GALNS, GALNT3, GALNT5, GALNT7, GAP43, GATD1, GCAT, GCLM, GDA, GDF15, GDI1, GFOD1, GFPT1, GFUS, GGACT, GGT6, GGTLC1, GGTLC2, GHRH, GINS4, GIPC2, GJB3, GK, GLCCI1, GLDC, GLIS2, GLIS3, GLO1, GLYCTK, GMFB, GMPS, GNA15, GNG12, GNL2, GPA33, GPR156, GPR35, GPR83, GPRC5A, GPRC5D, GPSM2, GRAMD1B, GREB1L, GRHL2, GRK1, GRTP1, GSS, GTF2H3, GTF2IRD1, GUCD1, GYG2, H1-0, H2AC13, H2BC9, H3C14, H3C15, H3C6, H3C8, H4C16, HDHD3, HELT, HELZ2, HEPHL1, HES1, HES6, HEXIM2, HIC2, HID1, HIF3A, HKDC1, HMBS, HMCN1, HMGB3, HNRNPAB, HNRNPF, HOOK3, HOXA4, HOXB13, HOXB7, HOXB9, HP1BP3, HR, HRAS, HS3ST1, HSD17B2, HSD17B3, HSPA4L, HSPB1, HSPBP1, HSPD1, HSPE1, HSPE1-MOB4, HTATIP2, HTR1D, IDH1, IER3, IFNE, IGSF10, IGSF23, IKBKG, IL13RA1, IL13RA2, IL17RA, IL17REL, IL1B, IL20, IL24, IL32, IL40, ILF3, IMPA1, INPP1, INPP5E, INPP5K, INPPL1, INSC, INTS14, INTS9, IP6K1, IQANK1, IRX1, ITGA2, ITIH6, ITLN2, ITPRIPL1, JAK1, JCAD, JUND, JUP, KBTBD11, KCNE3, KCNH4, KCNH6, KCNJ11, KCTD17, KDELR3, KIAA0232, KIAA1755, KIF12, KIF13A, KIF13B, KIF18A, KIF1B, KIF20A, KIF20B, KIF23, KIF5B, KIF9, KLF5, KLK6, KLK8, KLLN, KLRC2, KNG1, KNOP1, KPLCE, KPNA2, KRT19, KRT32, KRT36, KRT7, KRT73, KRT75, KRTAP12-1, KRTAP15-1, KRTAP19-7, KRTAP20-3, KRTAP9-1, KRTCAP3, LAMA1, LAMTOR1, LANCL1, LARP4B, LARS1, LCE3B, LCN15, LDLRAD3, LEMD1, LGALS3, LGALS4, LGALSL, LGR4, LGSN, LHX9, LIN7C, LIN9, LIPC, LIPH, LLGL2, LMNA, LMO7, LNX2, LPGAT1, LPIN2, LRATD1, LRRC1, LRRC59, LRRFIP1, LRTOMT, LTO1, LURAP1L, LY6E, LY6G6C, LYPD3, LYSMD3, MAFA, MAGEA2, MAGEA2B, MANSC1, MAPK14, MARVELD3, MASTL, MAT2A, MAZ, MBD3, MBNL2, MBTPS1, MCF2L2, MCM10, MCM6, MDFI, MED13, MELK, MGST2, MIA2, MICALL2, MID1, MIF, MIX23, MKI67, MLF2, MLLT6, MMP1, MMP10, MMP3, MMRN2, MND1, MNS1, MOCOS, MORF4L2, MPDZ, MPV17, MPZL2, MRE11, MRO, MRPL10, MRPL14, MRPL18, MRPL39, MRPL40, MRPL47, MRPS27, MRRF, MSH4, MSH5, MSMO1, MSRB1, MTOR, MTRF1L, MUC12, MUC13, MUC17, MX1, MXD1, MXD3, MYBBP1A, MYBPH, MYC, MYD88, MYO1B, MYSM1, NAA20, NAA50, NAA60, NAALADL1, NAB2, NAGLU, NAPRT, NAT1, NCKAP1, NCLN, NCOR2, NDEL1, NDFIP2, NEB, NECAB1, NEDD9, NEIL3, NEK8, NEUROG3, NF2, NFE2L3, NFKB2, NFRKB, NGRN, NHS, NIPSNAP2, NLK, NLRP6, NME1, NME1-NME2, NME2, NMU, NNAT, NOL10, NOL6, NONO, NOP16, NOTCH4, NOX1, NR5A2, NRIP1, NSD2, NTNG1, NUDCD1, NUDT12, NUDT13, NUF2, NUSAP1, NVL, NXPH3, OAS1, OAZ3, OCIAD2, OCLN, OGDH, OR2B6, OR2S2, OR2V1, OR3A2, OR3A3, OR4D11, OR4D2, OR56B1, OSMR, OTULIN, OTX2, OVCH1, OXR1, P4HA2, P4HTM, PABIR2, PACSIN3, PADI1, PAGR1, PAH, PAK1IP1, PAK6, PALB2, PALM, PALS1, PAM16, PARD3, PARPBP, PATL2, PAWR, PBK, PBRM1, PCDHGA1, PCDHGA2, PCDHGA3, PCDHGA4, PCDHGA5, PCDHGA6, PCDHGB1, PCDHGB2, PCDHGB3, PCGF5, PCLAF, PCSK5, PCSK7, PCYT2, PDE6B, PDZD11, PDZD8, PDZK1, PEA15, PELI1, PEMT, PERP, PFDN2, PFDN6, PGP, PHF24, PHYKPL, PI3, PIAS1, PIGA, PIGO, PIGR, PIGZ, PIK3C2B, PIP5K1A, PITPNM3, PIWIL1, PIWIL3, PKN2, PKP2, PKP3, PLA2G2A, PLAC8L1, PLAT, PLAUR, PLBD1, PLD2, PLEK2, PLEKHA7, PLEKHS1, PLET1, PLK1, PLP2, PLSCR5, PMAIP1, PNPLA2, POC1A, POF1B, POLD1, POLR1C, POMC, PON2, POTEE, POTEF, POTEM, POU2AF3, POU5F1B, PPA1, PPARG, PPFIA1, PPIAL4A, PPIAL4E, PPIAL4F, PPIAL4G, PPIB, PPP1CB, PPP1R14D, PPP1R15B, PPP1R17, PPP2R2A, PPP2R2D, PPP4R1, PRAME, PRC1, PRCP, PRELID1, PRELID3B, PREP, PRH1, PRICKLE4, PROP1, PRPSAP2, PRR15, PRR15L, PRR27, PRRG4, PRSS1, PRSS21, PRSS22, PRSS3, PSAT1, PSMB3, PSMB8, PSMC4, PSMD1, PSMG4, PTGES3L, PTGES3L-AARSD1, PTGIS, PTGR2, PTK2, PTK7, PTPN11, PTPRU, PTRH2, PTTG2, PXMP4, PYGL, QPCTL, R3HDML, RAB22A, RAB27B, RAB2B, RAB43, RAB5A, RAB5IF, RAB7A, RABGEF1, RAC1, RAET1E, RALA, RAPGEF5, RASA1, RASAL1, RASSF8, RBIS, RBM22, RBM41, RBM47, RBM8A, RCC1, RDH16, RDH5, REG4, REPS1, RESF1, RFC3, RFC4, RFX2, RGS4, RHBDF1, RHOC, RHOD, RHOXF2, RHOXF2B, RHPN2, RICTOR, RIOK3, RIPK2, RIPPLY3, RLBP1, RNASE11, RNASE12, RND1, RND3, RNF128, RNF148, RNF186, RNF215, ROMO1, RPF2, RPL12, RPL30, RPL38, RPL39, RPN1, RPP40, RPS14, RPS6KB1, RSPH1, RTL10, RUFY1, RUNDC1, S100A10, S100A14, S100A16, S100A6, SACK1B, SACK1D, SACK1E, SAMD13, SAMD9, SAPCD1, SCAF1, SCIN, SCN1A, SDF4, SDR16C5, SEC14L2, SEC14L3, SEC23B, SEH1L, SELENOI, SELP, SELPLG, SEM1, SEMA4A, SEMA4B, SEMG1, SEPTIN8, SERAC1, SERPINB1, SERPINB5, SERPINB6, SESN1, SETD5, SFN, SH2D4B, SH3BGRL3, SH3TC1, SHCBP1, SHISAL2B, SHMT1, SIGMAR1, SIK2, SIRT5, SIX3, SIX6, SKA3, SKIDA1, SLC10A5, SLC11A1, SLC12A3, SLC12A9, SLC13A3, SLC16A1, SLC16A13, SLC16A3, SLC17A3, SLC17A4, SLC18A1, SLC19A3, SLC1A1, SLC22A3, SLC22A4, SLC25A21, SLC25A32, SLC33A2, SLC35B3, SLC35G1, SLC39A5, SLC39A8, SLC3A1, SLC45A3, SLC51B, SLC52A2, SLC52A3, SLC5A12, SLC5A8, SLC61A1, SLC68A1, SLC6A20, SLC71A2, SLC7A11, SLIRP, SLK, SMARCD3, SMC1A, SMIM12, SMIM5, SMIM9, SMS, SMURF1, SNRPA, SNRPD1, SNRPF, SNX16, SNX22, SOCS6, SOHLH1, SOWAHB, SOWAHC, SP8, SPACA4, SPAG9, SPATA1, SPATA6, SPATS2L, SPDL1, SPDYA, SPG11, SPICE1, SPINK4, SPNS2, SPRTN, SPTLC1, SRP68, SRPK1, SRRM1, SSBP3, SSTR4, SSX7, ST6GAL2, ST6GALNAC2, STAB2, STAP2, STAT6, STIL, STK38, STK38L, STK39, STON2, STRADB, STRIP2, STX16, STYK1, SUFU, SULT1A4, SUN1, SUPT7L, SVOPL, SYNGR4, SYT11, SYT5, TACC3, TACSTD2, TAF15, TAGLN, TALDO1, TAS1R1, TAS2R1, TAS2R14, TAS2R46, TBC1D1, TBC1D17, TBC1D3F, TBC1D5, TBC1D9B, TBX1, TBX3, TCERG1, TCF19, TCF7L2, TCIRG1, TCN2, TEAD1, TEDC1, TEKT1, TET1, TGFB1I1, TGIF2, TGIF2-RAB5IF, THSD4, TIGD3, TIGD5, TINAG, TKFC, TKT, TLCD2, TLDC2, TLR6, TM4SF1, TM4SF20, TM4SF4, TM4SF5, TMC5, TMC6, TMC7, TMC8, TMCC2, TMEM168, TMEM184A, TMEM212, TMEM250, TMEM268, TMEM270, TMEM45B, TMEM68, TMIGD3, TMOD3, TMPRSS4, TNFAIP1, TNFRSF10A, TNFRSF10B, TNFSF10, TNFSF4, TNNT2, TOB1, TOP2A, TOR1B, TP53, TP53I11, TPBG, TPD52, TPMT, TPSAB1, TRHR, TRIM10, TRIM14, TRIM15, TRIM35, TRIM5, TRIM54, TRIP10, TRIP13, TRPM1, TRPM2, TRRAP, TSKU, TSLP, TSPAN1, TSPAN8, TTK, TTLL1, TUBA1B, TUBB2B, TUBB4B, TUBGCP4, TWF1, TXN, U2AF2, UBE2C, UBE2H, UBE2NL, UBE2S, UBE2T, UBQLN1, UBQLN2, UBXN11, UGT8, UHMK1, ULBP1, ULBP2, UNC13B, UNC93A, UPK3A, UPP1, UQCRFS1, URB2, URGCP, UROC1, USF1, USH1C, USP40, UTP4, VAPA, VEGFA, VHL, VILL, VPS37A, VPS54, VSNL1, VSTM4, WDR20, WDR25, WDR27, WDR44, WDR7, WDR77, WIPF2, WLS, WNT2, WNT8A, WRAP53, WWTR1, XKR9, XPNPEP1, XPNPEP3, XRCC2, XRN1, YBX2, YIF1B, YRDC, YWHAE, ZC3H11D, ZDHHC21, ZDHHC9, ZFAND5, ZFHX4, ZFP62, ZIC4, ZMYM4, ZMYND15, ZNF180, ZNF185, ZNF215, ZNF239, ZNF286A, ZNF34, ZNF358, ZNF512, ZNF562, ZNF664, ZNF695, ZNF696, ZNF764, ZNF804A, ZNF804B, ZNF814, ZNF823, ZNF841, ZP2, ZP4, ZSCAN10, ZSWIM1, ZWINT

Column: 12935_2023_3077_MOESM9_ESM.xls-Sheet1-Supplementary_Table_8_HTFtarget_database_and_PROMO_database_intersection_result
Caption: diagram identified two common genes (YY1 and FOXA1, Fig. 5 A and Additional file **9**)  Additional file 9: Table 8. HTFtarget database and PROMO database intersection results
Genes (148): AR, BATF, BCL6, BCOR, BHLHE40, BRCA1, BRD2, BRD3, BRD4, CBFB, CBX8, CDK7, CDK8, CDK9, CEBPA, CEBPD, CHD1, CREB1, CTCF, CTCFL, DDX5, DUX4, E2F1, E2F3, E2F4, E2F6, E2F7, EGR1, ELF1, EP300, ERG, ETS1, ETV1, EWSR1, FLI1, FOS, FOSL1, FOXA1, FOXA2, FOXD2, FOXO3, FOXP1, GABPA, GATA1, GATA2, GATA3, GATA4, GATA6, GTF2I, GTF3C2, HCFC1, HDAC1, HDAC2, HEY1, HIF1A, HNF4A, IRF1, IRF3, IRF4, JMJD6, JUN, JUND, KAT5, KDM4C, KDM5B, KLF4, KLF5, KLF9, KMT2A, LMNB1, MAFK, MAX, MAZ, MED1, MED12, MRE11, MXI1, MYB, MYC, MYH11, NCOR1, NCOR2, NFIC, NFYA, NFYB, NKX2-1, NOTCH1, NR2F2, PAX5, PBX1, PHF8, PML, POLR2A, POU2F1, POU5F1, RAD21, RB1, RBBP5, RBL2, RBPJ, RCOR1, RELA, REST, RNF2, RUNX1, RUNX3, RXRA, SAP30, SFMBT1, SIN3A, SMAD1, SMAD3, SMAD4, SMC1A, SMC3, SP1, SP4, SPI1, SRC, SRF, STAG1, STAT1, STAT3, STAT4, STAT5B, SUMO1, SUMO2, SUZ12, TAF1, TAF3, TAF7, TAL1, TBL1X, TBP, TCF12, TCF3, TEAD4, TFAP2C, TP53, TP63, TRIM28, UBTF, WDR5, YY1, ZBTB33, ZBTB7A, ZNF143, ZNF263
